Paper: PMC11970394
Gene lists read by software from the paper's tables and supplementary files (Rummagene). Names were converted to human gene symbols, whatever the organism studied; row order is not kept.

Column: mmc1.pdf-3-Target; mmc5.pdf-67-Target
Genes (19): CD86, PDPN, IFI27, PDCD1LG2, PDGFRA, IL1B, IFI6, CD74, SMN1, FN1, COL1A1, HLA-E, ICAM1, POSTN, CD274, CD80, FNDC1, FAP, TGFB1

Column: mmc1.pdf-4-Unnamed_0; mmc5.pdf-68-Unnamed_0
Genes (11): CXCL12, STAT3, STAT2, S100A6, JAK3, GAPDH, JAK2, VIM, EPCAM, STAT1, JAK1

Column: mmc4.xlsx-S4_cell_marker-gene
Genes (375): GPX3, PLPP4, CREB5, NALF1, HS3ST3A1, GPNMB, KIF26B, RARRES1, CD34, ARHGAP6, GPRC5A, KYNU, PDE4B, FNDC1, ITGA11, ADGRD1, SLC16A1, SSX2IP, KLF10, MOXD1, CRISPLD2, SYNE2, ARHGDIB, MSR1, FHL1, DOCK8, RASGRF2, FBLN1, EFNA5, ADH1B, SFTPA2, HAS1, EMILIN2, MRC1, ABLIM1, PLTP, PMP22, MEF2C, CTNNAL1, NTRK3, A2M, ZFP36, ABCA8, PTGIS, GJC1, FRY, SCARA5, LRRC15, ZFHX4, WNT5A, RGCC, SUSD5, PLXDC1, EBF2, EIF5, GALNT5, HLA-DMA, SQSTM1, SOCS3, PLCB1, TOR1AIP1, FKBP5, FRZB, IFI27, DNAJB1, HSPD1, CPED1, MLF1, CFI, PTP4A3, HLA-DMB, SDCBP, KALRN, CTHRC1, C4B, ITGA1, CYP1B1, NTM, SFRP2, MARCHF3, CSMD2, PLPP3, ABCC9, FMO1, CD53, CCDC102B, JAG1, CLU, HSPB8, LSAMP, CRIP1, TNFAIP2, RYR2, C1QC, IER2, NFIA, DOCK2, C3, CCN1, CDH6, SYTL3, TRIB1, PLCE1, PLEK, AQP1, NPNT, TSHZ2, NOX4, IL6, MNDA, NFKBIA, INPP4B, DAAM1, KCNK1, ST13, S100A6, SERTAD1, POSTN, UAP1, ELN, C1QA, MGST1, SOD3, ABI3BP, RBM47, ITGB2, MMP19, RAPGEF5, CRY1, KLF2, ST6GALNAC5, C1QB, HBEGF, CEMIP, ZFP36L2, SFTPA1, LITAF, PRELP, CXCL2, HLA-DPA1, HSPH1, LAPTM5, PDPN, SLPI, PTPRT, SPARCL1, OLFML2A, TPPP3, PRNP, HEYL, STEAP2, GEM, MME, SYNDIG1, GUCY1B1, IQGAP2, GREM1, COL18A1, GRK5, PPP1R15A, SDC1, SFTPB, CLMP, HLA-DRA, MAP1B, GUCY1A2, SELENOP, BZW1, PLK2, TENM4, ALDH1A1, HLA-DPB1, PPP1R12B, ALDH2, THSD4, TSC22D3, NRXN3, FYB1, APOLD1, INPP5D, WEE1, EBF1, COL8A1, SCN7A, RGS5, ALDH1A2, CSRNP1, MFAP4, NUAK1, EMP1, ADGRL3, SERPINE1, NFATC2, ATF3, FBLN2, ANK2, FHOD3, LYN, IL6ST, FBLN5, EDNRA, IGFBP6, EPS8, HECW1, DMD, DNAJA1, CYP7B1, LYZ, NOP53, CCDC47, RPS17, TMEM119, CLDN1, DTNA, ALCAM, ADGRF5, SPI1, CHRDL1, NOTCH3, ERCC1, CXCL12, MYH11, ADAM12, SORBS1, SUGCT, PIK3R5, SYNPO2, AOC3, KLF4, ADAMTS1, CLMN, LGALS3, MEST, C7, TMOD1, ABCA6, TENM3, KIAA1217, KLF9, COXFA4L2, KDM6B, PKP2, FOXO3, CCNL1, PDE1A, ARHGAP29, ITPR1, TRPC6, TAGLN, SETBP1, ADAMTS9, NIBAN1, AKAP12, ALOX5, PEBP1, MCTP1, TYROBP, ITGAX, BAG3, COL11A1, ADAM17, FOS, RND3, SLIT2, MYC, CYBB, TBXAS1, CASQ2, EFEMP1, CLEC7A, RALGPS2, NFASC, LIMCH1, BTG1, NFATC1, SLC19A2, IFI30, HSPA1A, EGFLAM, AOAH, AIF1, GADD45B, HLA-DQA1, BTG2, TGM2, CYRIB, ZNF106, CCL2, ANGPT1, KLHL4, PAMR1, YBX3, CSPG4, SLC16A10, CXCL8, SERPINF1, NR4A1, LTBP1, ATP1A1, GADD45A, IFRD1, CD14, LAMA2, COLEC12, GFPT2, RPS21, C4A, RNF152, MAFF, FAP, TMEM176B, SRGN, TXNIP, LHFPL6, PIK3AP1, SLCO2B1, TIPARP, AOX1, LZTS1, ENPEP, DES, ITGA8, AHR, INHBA, TGFBR3, MMP11, APOD, SLC40A1, CD74, LMOD1, TCIM, FCER1G, FLRT2, HLA-DRB1, KIF21A, PTPRC, PTGDS, EDIL3, ZBTB16, MXRA5, HSPA1B, FCGR2A, DYRK3, RUNX2, FCGR2B, SAMSN1, SLC2A3, CEBPD, FOSL1, DLG2, FCGR3A, PLEKHH2, CELF2, WT1, GAS7, ID2, SAMHD1, DIAPH1, SEMA4A, SEMA3C, SCPEP1, EGR3, CXCR4, CCL18, PTGFRN, NUP153, EGR1, NAMPT, CD163, RHOU, RASL11A, ARHGAP26, FAM13C, COL14A1, PDE3A
